Paper: PMC11921658
Gene lists read by software from the paper's tables and supplementary files (Rummagene). Names were converted to human gene symbols, whatever the organism studied; row order is not kept.

Column: 12951_2025_3291_MOESM3_ESM.docx-0-Antibody
Genes (15): MT-CO2 ACSL4 TSG101 CD34 CD9 THY1 SOD1 GPX4 ACTB SOD2 NT5E TGFB1 PTPRC ETS1 GAPDH
